Paper: PMC11714673
Gene lists read by software from the paper's tables and supplementary files (Rummagene). Names were converted to human gene symbols, whatever the organism studied; row order is not kept.

Column: mmc1.pdf-0-gene_symbol
Genes (41): CD44, CDH3, CYP2J2, DSC1, DSC2, DSC3, DSG1, DSG2, DSG3, ERBB3, FABP4, FGFR3, FLNC, FOXA1, GATA3, GPX2, GSDMC, IRS1, KRT1, KRT14, KRT16, KRT18, KRT19, KRT20, KRT5, KRT6A, KRT6B, KRT6C, KRT7, KRT8, PPARG, PTPN13, S100A7, S100A8, SEMA4B, TGM1, TMPRSS4, TP63, UPK1A, UPK2, XBP1

Column: mmc1.pdf-1-GZMB
Genes (5): CD8A, GZMA, GZMH, GZMK, PRF1
